Paper: PMC10645391
Source: Rummagene, which extracts columns of genes from supplementary tables. Genes are given as human symbols even where the study used another organism, and not in the table's order.

Column: jci-133-166666-s193.xlsx-Signature_gene_lists-Mammary_Stem_Cell
Caption: Supplemental table 5
Genes (122): IGFBP7, COX4I2, DTX3, MAP3K20, FXYD1, FILIP1, GNG11, CPE, SERPINH1, PPP1R15A, ZFHX3, PCOLCE, C11orf96, HSPB2, EPN2, TINAGL1, CD151, ROCK1, NCOR1, MGST3, MAP3K7CL, RASL11A, AXL, NAB1, ID3, NOTCH3, GJA3, PTP4A3, SEPTIN11, HIGD1B, COL18A1, BGN, BCAM, SEPTIN4, PKIG, NBL1, CST3, CYB5R3, RARRES2, RGS4, SPOP, GUCY1B1, MORF4L1, FKBP1A, SPARC, THRA, RHOB, YWHAB, SNCG, CAVIN3, GJC1, NR2F2, SERPING1, MSN, SERF2, PPP1R14A, DES, CRIP1, CALM1, AOC3, PDGFA, RGS5, SPTBN1, FOSB, KLF2, ITGB1, EPAS1, PICALM, EBF1, PDE3A, TIMP3, NRARP, MEF2C, SEPTIN7, VIM, BTBD3, LGALS1, HCFC1R1, TUBA1A, GSN, HMGN3, PRKAR1A, NRIP2, UBA2, NDRG2, MPRIP, IGFBP4, SLC11A1, ANAPC5, MCAM, UBB, GUCY1A1, DNAJB4, OAZ2, RAP1A, CRYAB, OR51E1, KLF9, FABP4, RASGRP2, FILIP1L, COXFA4L2, SELENOW, GNAS, ELN, MYO1B, BTG1, MUSTN1, CSRP2, HSPA1A, SERPINE2, JUN, ID1, PCP4L1, ZEB2, SPARCL1, ASPN, PROCR, RHOA, FSTL1, PLS3, DYNLL1

Column: jci-133-166666-s193.xlsx-Signature_gene_lists-Luminal_Progenitor
Caption: Supplemental table 5
Genes (114): CDV3, BAIAP2, ANXA5, PKP3, TMED2, RPL23A, CAPNS1, POFUT2, MYO6, ATXN7L3B, PTTG1IP, BRI3, YWHAH, S100A16, SERINC2, CLDN7, C11orf58, CXCL1, RALA, EMP1, NFE2L1, NIBAN2, PPP1R2, MYL12A, THRAP3, GNB1, ARHGDIA, TNFAIP2, LAS1L, RSRC2, IRX3, SNORC, KRT8, LYPD3, CARD19, CHIC2, CEACAM1, TRIM46, NAV2, JUP, PLPP2, ZBTB7A, TJP2, CAST, GNG5, CTBP1, CTTN, GALNT3, EIF5B, RAB11FIP1, CAMK2D, DENR, CD44, KLF5, EIF1, YWHAZ, ARPC2, BASP1, LGALS3, CDC42EP3, NFKBIA, ANXA1, MKRN1, CLTB, CYP8B1, IQGAP1, TCF25, SLC44A1, CCNL1, RTN4, ALDH1A3, OSBPL3, ERBB2, PPP2R3A, CSTB, EPCAM, WNT5B, ST14, LURAP1L, ARF6, VPS4B, EFHD2, ATP2B1, IER3, KCNN4, HBEGF, TRIB1, CXCL16, PDCD6IP, EIF4G1, MAP2K3, SDC4, CLIP1, TPM3, NDFIP2, RALB, LAD1, TACSTD2, SCAF11, CDH1, CMAS, KHDRBS1, FAR1, RRAS2, PDLIM5, KLF7, PRRG4, PDE4D, CRK, RPL35A, AHNAK, EPS8L2, ANP32B, CAB39

Column: jci-133-166666-s193.xlsx-Signature_gene_lists-Alveolar_Progenitor
Caption: Supplemental table 5
Genes (105): RPL4, TMPO, RPS15A, TRIR, RPS13, RPL21, RPS19, NUCKS1, SLC15A2, KLF4, CCT2, DEK, DDAH2, RPL5, ILF2, EEF1B2, HNRNPU, EIF4B, LMO4, NAP1L1, EIF3M, EHF, HNRNPA1, SIVA1, CTNNB1, RPS14, CLK1, RPS7, CREB5, CHMP2B, PBX1, HSP90AB1, ZFP91, STMN1, DDX39B, RPS4X, CYTIP, RPL32, RPS11, H1-4, RPL22, RPL19, RPSA, RPL3, EIF3H, UBE2E3, PCBP2, PAICS, DCLK1, HDGF, EIF3L, RP9, RPL13, IMPDH2, RPS12, RPS5, RPL7A, IRX5, SELENOH, RPS20, RPL9, PHIP, YY1, KIT, RPS3, RPL6, YBX1, RTRAF, RPS24, RPL17, CCT4, SSRP1, RPL18A, CD47, CDK4, RALY, RPS15, EIF3F, ESD, NACA, PDLIM1, CCND1, RPS6, RPL12, RSPO1, RPLP0, OGFRL1, RANBP1, RPL8, RPL13A, RPS16, RPS9, CFDP1, EIF3K, TUBA1B, RPL10A, HNRNPA3, MACROH2A1, LSM6, RPS23, MRPL30, EIF3E, RPL11, ANP32A, NPM1

Column: jci-133-166666-s193.xlsx-Signature_gene_lists-Basal-Luminal_Cell_Human
Caption: Supplemental table 5
Genes (441): LGALS1, ID4, SOX7, NFKBID, PBDC1, IL6, TACC1, MT2A, SEMA4C, ZG16B, DUSP23, KLK11, CSRP1, FABP7, SOCS1, BMAL2, PAPPA, ZNF579, ZCCHC17, DBN1, ANXA4, RIF1, CCL20, MDK, RAI14, LARGE2, G0S2, RND1, ANG, RNF39, PTN, SLC25A25, RUNX1, CCN1, RCC1L, EIF4EBP1, ARHGAP29, HSPB1, DSC3, PARP14, PIGR, PHLDA3, LDHA, KLK8, GAL, NCCRP1, ANXA3, KRT14, DUSP1, FDCSP, RAB11FIP1, GJB2, IFITM2, COL27A1, IRX3, CD74, IRF1, HES1, NFKB2, SSR3, SESN2, AHNAK2, WLS, EHD1, NRG1, EHF, TIFA, KCNJ16, DST, TNC, PLPP1, RGMA, TMEM47, EFNA5, GLYATL2, ELF5, CAMK2N1, CCDC71L, S100A9, CST3, ZNF217, BBOX1, ROPN1, CYB5A, KYNU, TMOD3, TTC9, CHMP4C, ADIRF, ZMYND15, HLA-DRB5, SOD1, UGCG, MAOB, SORBS2, TAGLN, LUZP2, LIPG, CXCL8, PER2, RARRES2, OTUD4, EMP2, ZNF426, USP12, COXFA4L3, PROM1, BACH1, TMEM65, SAA2, ASXL1, SLC12A7, APOE, SLC25A29, BTBD7, PGM1, RBP7, ANKH, RLIM, MID1, CRIP1, NFKBIE, LAMC1, CYP1B1, IGFBP5, VNN1, MELTF, RNF19B, TENT5B, HLA-DMA, IFI16, AGAP1, STMN1, CDC42EP3, TMEM176B, CTSC, FZD3, HCAR1, KLK6, MTUS1, ADM, TMEM158, BARD1, IL1RN, ACSF2, CFAP298, SP3, CXCL2, APCDD1L, TP53, TPM2, OLFM4, TMEM176A, PEG10, C19orf33, EIF2B2, ATF3, LDHB, TNFRSF10B, SYNM, LTF, SQOR, PYGB, ARID5A, CX3CL1, EFHD1, XDH, ZNF787, HMGA1, THAP2, S100A8, KANSL1, CD47, BCAR3, SOCS2, TUT4, PTRHD1, MFGE8, S100A2, F3, CCND1, FSTL3, SULF2, AXIN1, CBX1, SOWAHC, MGLL, CALB2, BCL2A1, DRC9, SMARCD3, MT1E, VIM, RPUSD1, MMP7, SLC7A1, APLP2, TGFB1I1, B4GALT1, GLUL, CA8, RAB40B, VAMP5, TTYH1, NSUN5, FAM107A, STAT5A, SLC13A2, KRT81, RGS2, TFCP2L1, LAMC2, SOX15, GABARAPL1, SCGB1D2, NNMT, TRAF3, TMEM132A, TNFAIP8, ITGA6, SMOX, PODXL, S100A4, ARRDC4, HCAR2, ENTPD2, PBRM1, FBLN5, FBXO2, ARLN, TSPYL2, MED24, ZBTB16, INSR, KRT16, GLIPR2, APOL6, TRIM29, TNFAIP2, KLK7, PLAU, ATAD3A, SLC29A1, KIF1B, RAB32, TUBB2A, CHST2, NCK1, TMX4, TMEM50B, PPP6R1, SERPINB5, SPAG1, APOC1, FGF2, ZBTB20, GSTA1, EFNA3, DUSP5, TSFM, MXI1, KPNA4, ST3GAL1, TOB1, EPS8L2, GBP3, WEE1, TNFAIP6, MAST4, CLDN1, MAD2L1BP, SBSPON, LAMB3, SLC5A1, TNIP1, SLC16A1, MYL9, ADAMTS9, ISG20, CA3, GBP1, RTP4, PLAAT4, LGALS9, C11orf68, TLE1, CALML5, MET, SLC5A6, NUDT16, CLDN11, PIK3C2G, SQLE, BAG3, TRAF1, PLOD3, GPAT4, KLK10, SUSD4, CAMKK2, CD83, ERRFI1, TM2D2, UTRN, GLRX, MEST, PDK4, SCCPDH, FGFBP1, SHB, MPZL3, KLK5, INSIG1, CPQ, EPAS1, HSPB2, SCGB2A1, SCGB2A2, CD82, RBM26, ANPEP, RASD1, HLA-DRA, TIPARP, DUSP10, ZNF385C, ARHGEF35, SLCO3A1, SLC30A1, CAVIN3, MAP1LC3A, KRT6B, CBR3, NT5DC3, EEF1G, EFHD2, LCN2, PLS3, TMEM9B, PPP3CA, PRSS27, TSPAN3, IFFO2, MRPL15, DAB2, RGS10, TNFRSF14, CAV1, CXCL3, CENPU, RNF19A, ORAI1, CCDC107, EPC1, PMAIP1, HLA-DQB1, MT1X, NFKB1, C3orf52, MRPL46, EPHX1, STC2, TNS4, IL15RA, RNF144B, RERG, PPRC1, BCL2L1, UBE2V2, RASA2, WDR75, ICOSLG, SLC34A2, ARL4A, LGALSL, HAPLN3, IL32, ITGB1, IP6K1, MIA, SLMAP, TRIB2, DSG3, PTP4A3, SDC2, H2AX, EGFR, LXN, SOX9, BPGM, AQP5, ICAM1, CD14, TSHZ2, MTHFD2L, GSE1, VPS72, NFIA, TNFRSF11B, SAA1, TRIM56, FHIT, KRT5, CKS2, NECAP2, IFNGR2, CCL2, SCGB3A1, CNOT12, CMTM3, GEM, MARCKS, LARP1B, GPX3, CXCL1, AGFG1, ANKRD28, MYBPC1, CLEC11A, TNFAIP3, CCDC90B, NOTCH3, CSF1, TCF7L1, TNF, PI3, WNK2, NIBAN1, HLA-DRB1, FARP1, CASP3, OPRPN, S100B, GADD45B, PSMB10, KRT17, FRZB, SLC2A1, MT1M, ADSL, RUFY3

Column: jci-133-166666-s193.xlsx-Signature_gene_lists-Alveolar_Progenitor_Human
Caption: Supplemental table 5
Genes (123): RACK1, RPS7, FABP7, FAS, NACA, PPP1R12A, GPRC5A, TXNIP, HINT1, LDHB, RPL31, CCL20, CALD1, OPRPN, DAPL1, CCL2, RPS20, TOB1, NCOA7, RPL36A, MAP1B, LSR, ALDH1A3, RPS24, TUBB6, CYP24A1, ANXA8, SORBS2, GLIPR1, GAPDH, RPS15A, UGDH, RPL17, AMOTL2, FLNA, LAMB3, PMEPA1, EDN1, NTRK2, UXT, CREB5, TAPBP, RPL11, RPS17, MAP7D1, RPL35A, LRRFIP1, PFDN4, EIF3E, RPS4X, TCIM, ATP5MJ, HLA-DRB5, DAPP1, PLIN2, TIMM44, BZW2, RPS26, HLA-DPA1, HLA-DRA, RPS25, FHL2, RPL38, HNRNPA1, SMR3B, CRABP1, NHP2, FDCSP, TYMP, CXCL16, SESN2, GBP1, IMPDH2, CD55, RPL32, RPS3A, FBL, LIPH, RPS13, RPL26, THBS1, SNRPE, RPL34, RAB3IP, RPLP0, LRRC75A, RPS23, NUPR1, RPL39, RPL4, RPL6, CCN2, CARS1, RDX, NIBAN1, RPL37, CITED2, CD47, CTSS, EEF1G, RPS12, TSC22D3, SNRPD2, HCAR2, APEX1, CCN1, RPL21, VCP, CSN1S1, CHI3L2, RPL22, DEGS1, DDIT4, ANKRD36C, RPL12, NBEAL1, CSN3, GPM6B, MSN, SLC5A6, HLA-DQA1, ODAM, COTL1

Column: jci-133-166666-s193.xlsx-Signature_gene_lists-Quiescent_Stem_Cell_UP
Caption: Supplemental table 5
Genes (47): GSTK1, ULK2, EZH1, MAP1LC3A, GRINA, CCND3, NOP53, PTOV1, CRIM1, NDRG2, CTSF, CTDSP1, DICER1, GABBR1, SELENBP1, PINK1, GABARAPL1, IGF2R, SMARCA2, CHKB, ZFP30, FHL1, ITM2A, PHF1, RPS14, PDK1, DNAJB9, PIK3R1, IVD, GRB10, BCAS3, PRDM5, RNF167, TEF, EPHX1, FOXO3, BBS2, SELENOP, FYN, PFDN5, ZYX, DDX3Y, IL18, ZBTB20, DDT, THRA, CLSTN1

Column: jci-133-166666-s193.xlsx-Signature_gene_lists-Quiescent_Stem_Cell_DOWN
Caption: Supplemental table 5
Genes (21): BIRC5, ANLN, PCNA, MTCH2, IDH3A, RRM2, HAT1, CCNE2, MCM4, H2AZ1, CCNB1, CCNA2, CAPZA1, DDX39A, SLC25A5, HADHB, SGO1, CYCS, PGK1, TOP2A, KPNA2

Column: jci-133-166666-s193.xlsx-Signature_gene_lists-Ancestor-like_CSC_Signature
Caption: Supplemental table 5
Genes (45): FXYD3, FBXO2, SQOR, CD44, CTNNA1, BCAP31, CD9, TMEM50A, KRT15, CLIC4, RNF130, TMED10, BSG, SERPINE2, ANXA4, ATP1B1, FTL, LAMP2, APLP2, NUPR1, YIPF3, AHNAK2, ADK, FTH1, ECH1, RPS2, LTBP1, SMG1, SERINC3, DSG3, DUSP1, PDCD4, DHRS3, GRN, S100A9, ITGB4, PHLDA1, PRDX5, BNIP3L, CLCA2, ERLIN2, MAOA, GLUL, ATP6V0E1, MXD4

Column: jci-133-166666-s193.xlsx-Signature_gene_lists-EmbryonicPausingSignature_UP
Caption: Supplemental table 5
Genes (13): CCNG2, SPRY1, ACSS1, ALDH6A1, HEXA, HEXB, RENBP, DPP7, YPEL2, CTSL, PDCD4, APOE, AUH

Column: jci-133-166666-s193.xlsx-Signature_gene_lists-EmbryonicPausingSignature_DOWN
Caption: Supplemental table 5
Genes (110): SAC3D1, HDLBP, MGMT, PRDX2, PSMG3, TMEM39B, PSMD13, CCDC28B, PSMB6, UBE2V1, PHGDH, ASB6, RPS19BP1, TIPIN, MRPL18, PPA1, MRPS11, CYB5B, HSPE1, CCDC124, LRRC42, MRPL12, CETN2, MRPS18A, INO80E, ATP5MF, SEC13, ELOF1, PDCD5, GNG10, DRG2, SMS, UCHL1, ATOX1, TMEM97, DUSP14, SIRAL1, DCTPP1, PLAC8, POLR2L, RPL41, PHB1, SNRPE, ANKRD37, RANBP1, PSMD14, TMEM109, POLR2I, RCL1, BRMS1, EXOSC2, RUVBL2, NABP2, ZCCHC17, PEBP1, PMF1, TOMM40L, PHF5A, UQCRQ, ARPC1B, P4HB, NUDC, HMGA1, ATP5MC1, TK1, GFER, PSMB4, YKT6, CITED1, PSMB10, SELENOW, SLC25A5, LDHA, EIF2B2, CASTOR1, DPH3, RPS27L, THOP1, EIF3B, PSMB3, RAN, UQCR10, PGAM1, TOMM40, ZNRD2, CAPG, PRADC1, DAD1, NDUFC1, NDUFS8, MRPL20, EXOSC4, CCNE1, MRPL52, MRPL13, SNRPD2, BYSL, MDH2, CDC34, PELO, DGCR6, CENPM, UQCC2, ID3, ANAPC15, HILPDA, S100A6, PA2G4, NAA10, TMEM258

Column: jci-133-166666-s193.xlsx-Signature_gene_lists-HALLMARK_MYC_TARGETS_V1
Caption: Supplemental table 5
Genes (200): FBL, MCM6, DDX21, DUT, HSPD1, EIF3B, CAD, PSMD3, EIF4H, RAN, SERBP1, GLO1, EIF3D, PRPS2, PSMD7, CCT5, HPRT1, RPS2, HNRNPD, DHX15, MRPS18B, NHP2, CCT3, PSMD14, NCBP2, CDK4, HSP90AB1, RPL14, MYC, HNRNPA1, EIF2S2, EPRS1, ABCE1, LSM7, AIMP2, VDAC1, SET, NDUFAB1, XPOT, XRCC6, SNRPA1, CUL1, TYMS, USP1, RPLP0, RPS3, RNPS1, SNRPD2, STARD7, DEK, PSMA2, RPL22, IARS1, HNRNPR, PRDX4, ACP1, AP3S1, SNRPB2, PSMC6, PCBP1, RPS6, XPO1, U2AF1, CTPS1, SF3A1, HNRNPA2B1, SRSF7, ODC1, SRM, HNRNPC, SYNCRIP, DDX18, CLNS1A, TRIM28, EIF2S1, LSM2, PSMA7, APEX1, FAM120A, YWHAQ, SNRPD3, NCBP1, CCNA2, KPNB1, RACK1, CCT4, RPL34, IMPDH2, NOLC1, CCT2, PSMA6, KARS1, NOP16, CYC1, PWP1, EIF1AX, GNL3, RRM1, NME1, EXOSC7, PSMD8, TUFM, MAD2L1, NOP56, SRSF3, HNRNPU, SF3B3, PABPC4, COX5A, PSMB2, CANX, PCNA, SRPK1, RSL1D1, NAP1L1, MCM2, SRSF1, PPM1G, HDDC2, MCM5, GSPT1, RFC4, PSMC4, CDC45, ORC2, RANBP1, TFDP1, SNRPG, PABPC1, RUVBL2, UBE2L3, ERH, TOMM70, RPL6, EIF4A1, UBE2E1, ILF2, SNRPD1, PTGES3, RRP9, MRPL9, CBX3, SSBP1, CCT7, SNRPA, GOT2, EIF3J, CDC20, EEF1B2, CNBP, PHB2, PSMB3, H2AZ1, IFRD1, HSPE1, SRSF2, COPS5, PGK1, SLC25A3, RAD23B, PSMD1, POLE3, YWHAE, C1QBP, EIF4E, TCP1, BUB3, SSB, RPS5, PRDX3, ETF1, MCM4, PRPF31, CDK2, NPM1, UBA2, RPS10, EIF4G2, KPNA2, PSMA4, RPL18, PHB1, VBP1, SMARCC1, G3BP1, VDAC3, POLD2, PA2G4, HDAC2, TRA2B, LDHA, HDGF, HNRNPA3, TARDBP, TXNL4A, MCM7, PSMA1, CSTF2, PPIA, MRPL23

Column: jci-133-166666-s193.xlsx-Signature_gene_lists-GO_RIBOSOME_BIOGENESIS
Caption: Supplemental table 5
Genes (292): RPS27L, WBP11, PDCD11, HEATR3, NOM1, AATF, AFG2B, GNL2, EIF6, HEATR1, ZNF593, GTF3A, RRS1, METTL17, LOC102724159, MTERF3, WDR75, METTL18, RPL10, RPL7, DDX56, NLE1, RIOX2, FBL, RRP36, MRPS11, RPS28, DDX17, SRFBP1, SART1, RPS27, RPL14, MRPS2, EBNA1BP2, DROSHA, CUL4A, UTP3, AIRIM, BYSL, NUP88, REXO4, MTERF4, MRPL20, RPP40, NOL9, XPO1, UTP14C, UTP11, ABT1, ESF1, DDX54, ERI2, NMD3, RPL27, FCF1, RPS7, FBLL1, RPL7L1, UTP20, EXOSC4, C1QBP, NOB1, DDX3X, DDX47, PWP1, NSUN5, NGDN, EXOSC3, MYBBP1A, CINP, SBDS, CHD7, ERI1, NHP2, PPAN, EXOSC8, DDX28, NOP58, EXOSC5, RPL38, TRMT112, WDR46, RIOK3, RRP15, PWP2, TBL3, ZNF622, KRI1, RPS5, RPL35A, DHX30, DDX49, FDXACB1, RPP25, SNU13, MRM2, WDR36, LSG1, WDR3, WDR12, DDX52, EXOSC7, NAF1, CUL4B, NSUN3, MRTO4, PRKDC, KRR1, NOC4L, RRP12, NSA2, RPL26L1, NPM3, RPL35, TSR2, LSM6, SLX9, NPM1, UTP18, POP4, EXOSC1, LTV1, UTP23, NOL8, MTREX, ZNHIT3, NAT10, NOP14, PELP1, EXOSC2, YBEY, PIH1D1, LAS1L, URB2, ABCE1, TSR3, NVL, DDX31, DDX51, URB1, DDX10, MRM3, RPLP0, NIFK, TMA16, PIN4, SHQ1, PES1, DIMT1, YTHDF2, MRPL36, NOP16, FRG1, GTPBP4, SURF6, RPL6, UTP4, SUV39H1, METTL15, NOP2, WDR74, ZCCHC4, RPS15, NOL6, NOL11, RPS6, RPSA, RPS8, RPS25, NUDT16, DDX18, RPS9, KAT2B, METTL25B, MDN1, RBFA, RPF1, DDX27, RPL11, BUD23, MAK16, METTL16, PIH1D2, ZNHIT6, VCX, EIF4A3, WDR18, IMP3, DHX37, MPHOSPH6, AFG2A, BOP1, RPS17, RPS19, RNASEL, SDAD1, RRP8, ERCC2, SDE2, GRWD1, EMG1, RPL26, RPS14, ISG20L2, GTPBP10, UTP6, NOP53, GAR1, LYAR, RPS21, NSUN4, TRAF7, EFL1, TRMT2B, TFB1M, RPUSD2, TSC1, C1D, WDR43, ZNF658, DHX29, NOP9, MALSU1, ERAL1, RPF2, RPL10L, NIP7, RPUSD1, FTSJ3, NOL10, EXOSC10, BRIX1, TRMT61B, RPP38, RIOK1, DIS3, TENT4B, GNL3L, RBIS, USP36, PA2G4, RPL5, METTL5, MPV17L2, ISG20, FASTKD2, MRPS7, BMS1, MRPL44, MPHOSPH10, EXOSC6, ERI3, NOC2L, NOP10, UTP15, RCL1, SIRT7, DKC1, MTG2, MRM1, RSL24D1, MRPL22, RRP7A, WDR55, LTO1, TFB2M, RPS24, RIOK2, UTP25, EXOSC9, EIF2A, NGRN, RAN, UTP14A, PAK1IP1, RRN3, DDX21, GLUL, NOP56, GEMIN4, RPS16, RPL23A, XRN2, RRP9, XRCC5, IMP4, GTF2H5, RPP30, POP7, TSR1, DCAF13, NOLC1

Column: jci-133-166666-s193.xlsx-Signature_gene_lists-GO_RNA_CATABOLIC_PROCESS
Caption: Supplemental table 5
Genes (288): ELAC2, PNLDC1, NUDT12, APOBEC1, SMG7, ZFP36L1, A1CF, WDR82, DHX36, RNASE6, MAGOH, CACNG7, AXIN2, LSM4, PRR5L, EXOSC3, RBM47, DKC1, TARDBP, CNOT7, CASC3, HNRNPC, SKIC3, GSPT2, TNRC6B, TENT5B, YTHDF3, EIF3E, POP1, GTPBP1, LRPPRC, TENT5A, ERI1, TRIM71, SMG5, EXOSC2, ELAVL4, GIGYF2, MAPK14, SYNCRIP, HNRNPAB, AGO4, HSPA1A, ALKBH5, FMR1, PATL1, FXR1, LSM1, FASTKD5, NBDY, ZC3HAV1, RBM7, BOLL, RIDA, EDC4, CNOT11, TNFRSF1B, ZHX2, YTHDF1, TRAF2, ZFP36, DEDD2, PRKCD, SUPV3L1, PNRC2, RNASEH1, FASTKD2, SLC11A1, ZCCHC17, RNASEL, MTPAP, GRSF1, AGO2, PPP1R8, UPF3B, CNOT10, TENT4B, BTG2, ZPR1, IGF2BP3, TTC5, ERN1, EXOSC8, FASTKD3, CIRBP, ETF1, LSM6, CNOT1, ISG20, EXOSC6, SAMD4A, MEIOC, ANG, PYM1, SSB, EXOSC10, ROCK1, LSM2, LIN28B, NRDE2, CELF1, SIDT2, RNASEH2A, FASTKD4, RNH1, PATL2, PNRC1, HNRNPA0, SLFN13, AGO1, TNRC6C, DAZ4, IGF2BP2, PHAX, ZC3H12A, DAZ2, UPF1, NBAS, MEX3D, DHX34, EXOSC4, NCBP2, TENT5C, TUT1, NSUN2, YBX3, PNPT1, TENT5D, HSPA1B, TRAF3IP2, POLR2G, CNOT4, EXOSC7, DAZL, CSDE1, TOB1, ZFP36L2, POLR2D, PDE12, SMG9, DXO, CNOT8, CSDC2, ZCCHC8, PAN3, CNOT3, MTREX, DNA2, IGF2BP1, RNASEH2B, CTIF, TIRAP, NPM1, UPF3A, SLIRP, ATM, RNPS1, PCID2, LARP4B, ZC3H4, DIS3L2, PABPC4, ZC3H18, RNASE3, NT5C3B, MRTO4, DCP1A, FEN1, DAZ1, LSM7, DHX9, UPF2, RC3H2, TRDMT1, YTHDF2, PLEKHN1, CNOT6L, KHSRP, XRN2, DIS3, NANOS3, MAPKAPK2, VIP, METTL14, CNOT2, CNOT9, RBM8A, DCPS, CNOT6, TUT4, PELO, METTL16, SCGB1A1, OAS2, PKP1, EXOSC9, RBM46, LSM5, EXOSC5, FTO, GDNF, DDX5, SLFN14, TRIR, NAF1, NOCT, DCP2, ELAVL1, MAGOHB, TENT2, GSPT1, MLH1, PAIP1, TAF15, RC3H1, DIS3L, SMG1, TRAF5, ZC3H12D, PKP3, NUDT16L1, CARHSP1, VIM, RBM10, TUT7, SMG8, ERN2, RBM24, EXOSC1, DDX49, RNASET2, FXR2, TNRC6A, SND1, APEX1, METTL3, PRKCA, CPEB3, ROCK2, PUM2, PCBP4, E2F1, EDC3, SAMD4B, SKIC2, LARP1, DAZ3, AGO3, LIN28A, RNASEH2C, NANOS2, SLFN12, NANOS1, DCP1B, HNRNPD, THRAP3, AKT1, PUM1, SMG6, RNASE2, IKBKE, XRN1, NCBP1, ZC3H14, MYD88, MOV10, TENT4A, RBM38, SERBP1, EIF4ENIF1, PABPC1, PAN2, SECISBP2, DICER1, ZAR1, CNOT12, EIF4A3, DND1, FUS, HNRNPU, ZCCHC7, ZSWIM8, FASTK, PARN, YBX1, ANGEL2, FASTKD1, NUDT16

Column: jci-133-166666-s193.xlsx-Signature_gene_lists-GO_EXTRACELLULAR_MATRIX_ASSEMBLY
Caption: Supplemental table 5
Genes (41): RAMP2, PRICKLE1, AGT, HAS3, SMPD3, PHLDB2, HAPLN2, PHLDB1, TNXB, LOX, ATP7A, TIE1, MYH11, COL1A2, EMILIN1, CLASP1, EFEMP2, NTN4, IHH, DAG1, GPM6B, FBLN5, COL3A1, TGFB1, ELN, PXDN, GAS6, SOX9, CLASP2, HAS1, MAD2L2, HAS2, THSD4, PLOD3, ANTXR1, FKBP10, SMAD3, QSOX1, RGCC, MFAP4, NOTCH1

Column: jci-133-166666-s193.xlsx-Signature_gene_lists-GO_UNSATURATED_FATTY_ACID_METABOLIC_PROCESS
Caption: Supplemental table 5
Genes (110): CYP2C9, ANXA1, PLA2G4A, PLAA, PRXL2B, TNFRSF1A, CYP2D6, CD74, PLA2G10, GSTP1, FAAH, DEGS1, ABHD6, PTGS1, CYP4F2, EDN2, GSTM2, AKR1C4, ALOX12, PTGR3, ELOVL3, GSTM1, ALOX15, PLA2G4C, CYP1A1, ABCD2, FABP5, ELOVL7, DAGLA, CYP2E1, PTGDS, PTGES3, MIF, ALOX5, ATP6V1B1, FADS3, IL1B, AWAT1, SCD5, AKR1C1, ALOX12B, ACOX1, FADS2, EDN1, PTGES2, CYP2C18, ACOT8, MGLL, EPHX1, SCD, ELOVL1, CYP2A13, ACAA1, DECR2, PLA2G4F, ELOVL6, CYP2F1, CYP2B6, PTGIS, CYP2A7, PTGR1, AVP, CYP1B1, FAAH2, CYP2C19, CYP2S1, CYP4F12, CBR1, ELOVL2, ALOXE3, PLA2G2F, AKR1B1, ALOX15B, PLA2G4B, AKR1C2, AVPR1A, ELOVL5, CYP2A6, CYP2C8, GPX1, ABCD1, SIRT1, FADS1, AKR1C3, CES2, CYP4A22, CYP2U1, CYP2J2, GSTA1, CYP4F11, CYP4Z1, PLA2G3, PTGS2, HPGDS, PTGES, CYP4A11, PTGR2, HPGD, SCP2, PIBF1, TBXAS1, CYP4F3, ABHD12, ELOVL4, PNPLA8, CYP4F8, CYP1A2, CYP2D7, GPX4, DAGLB

Column: jci-133-166666-s193.xlsx-Signature_gene_lists-GO_POSITIVE_REGULATION_OF_MACROAUTOPHAGY
Caption: Supplemental table 5
Genes (75): WDR45, TBK1, BNIP3L, TOM1, TSC1, RALB, BNIP3, WAC, VPS13D, LARP1, SLC25A5, HTT, RIPK2, WIPI1, HIF1A, TSC2, MOAP1, SNX4, SPTLC1, ADRB2, LRSAM1, SH3GLB1, PINK1, ELAPOR1, MAP3K7, C9orf72, SPTLC2, SESN3, SESN2, RAB3GAP2, TRIM13, HSPB8, NOD2, WDR24, CERS1, PIP4K2B, KDR, IL4, IRGM, CALCOCO2, ATG2A, SIRT1, PRKAA2, ULK1, OPTN, SNX7, FYCO1, IKBKG, AMBRA1, LACRT, NOD1, DCN, PAFAH1B2, VDAC1, STING1, SUPT5H, SESN1, RUFY4, BAG3, BECN1, MAPK3, UVRAG, GNAI3, EPM2A, SNX18, RAB3GAP1, PIP4K2A, SLC25A4, SNX30, PIP4K2C, RNF31, SMCR8, SCOC, GPSM1, HMOX1

Column: jci-133-166666-s193.xlsx-Signature_gene_lists-GO_POSITIVE_REGULATION_OF_CELL_CYCLE_PROCESS
Caption: Supplemental table 5
Genes (251): USP19, STRA8, PPP1R10, PLSCR1, RAD51C, DDX11, NCAPH, SOX15, APEX1, TGFA, CDCA8, WNT5A, RAD51AP1, STOX1, ATRX, UBE2C, OR1A2, ZNF16, AURKA, CDK10, IGF2, NDC80, IGF1R, CEP295, BRD4, ANAPC5, OR2A4, CDC25A, PRDM9, E2F8, APP, DDR2, SMC4, NEUROG1, KAT5, MBLAC1, RAD51B, MTBP, DDX3X, PRDM7, ANAPC11, HYAL1, PLK4, SH2B1, NPM2, MRGPRX2, PHB2, CDC25C, CUL4B, LRP5, CENPV, CPSF3, MAD2L1, PDGFB, CUL4A, RCC2, POLDIP2, CCNB1, SMC5, KAT2B, CDK1, DYRK3, EZH2, CDC6, MSX2, PLCG2, CPAP, MAD1L1, NUDT16, OPN1LW, MSX1, NCAPD2, INCENP, AKT1, PHOX2B, GIPC1, WNT4, CDC42, EDN3, DMRT1, EGF, GPSM2, FGF8, INSR, PBX1, E2F7, ATAD5, CDC7, CIT, DBF4B, SMC2, CCN2, ANKRD17, KIF3B, MAP10, CDK4, NCAPH2, NUP62, XRCC3, CDC25B, AURKB, DBF4, ROCK2, CDCA5, SLF1, RACGAP1, DRD2, KLHL18, TERT, CCND1, PPP1R35, CCND2, CDC16, DDX39B, THOC5, UBXN2B, RANBP1, NPM1, SLF2, VPS4B, NANOGP8, FGF10, NCAPG, TPR, DRD3, CHMP3, RPTOR, ANKRD31, RAD21, SPAST, CCND3, MAPK15, RGCC, EPGN, KIF14, MDM2, RHOA, ANXA1, KCNA5, LSM11, INO80, TAS1R2, WIZ, GEN1, RAB11A, MEIOSIN, MAP3K20, NUMA1, CDC14B, CSPP1, RB1, BIRC5, RXFP3, INS, STXBP4, PIWIL2, RRM2, UBE2B, CXCR5, DDRGK1, PAF1, NCAPG2, ADAM17, NCAPD3, MECP2, RRM1, TNF, CUL3, PRAP1, CEP120, CDT1, PKP4, DYNC1H1, EREG, FEN1, WNT10B, CHEK2, DYNC1LI1, MACROH2A1, KIF23, ADAMTS1, PRKCE, ECT2, IL1A, DTL, MEPCE, SIN3A, IGF1, HNRNPU, RDX, RHNO1, SVIL, SMPD3, OOEP, KIF20B, SASS6, SIRT2, SPAG5, CDC14A, MAD2L1BP, BTC, TFDP1, EGFR, ESPL1, TAS2R13, PCID2, DLGAP5, AIF1, SPHK1, PHIP, LSM10, GLI1, CDC23, PAGR1, EDN1, UBE2E2, KMT2E, NUSAP1, NSFL1C, RRM2B, IL1B, MED1, OPN1MW, MTA3, NPR2, NSMCE2, PKN2, EIF4G1, OPN1MW2, PLRG1, CYP1A1, PLCB1, CRNN, TMOD3, ANAPC7, CDC14C, RAD18, SMC6, SACK1D, TBX2, CD28, CDC73, FBXO5, HOXA13, STIL, AURKC, THOC1, HSPA2, SSTR5, BECN1, PDGFRB

Column: jci-133-166666-s193.xlsx-Signature_gene_lists-GO_NEGATIVE_REGULATION_OF_CALCIUM_MEDIATED_SIGNALING
Caption: Supplemental table 5
Genes (20): GSK3B, SLA2, RCAN1, CD22, ACTN3, MYOZ2, CHP1, PRNP, HOMER3, SLC24A4, ATP2B4, MAPK7, TBC1D10C, PLEK, DYRK2, FHL2, ITPR1, MTOR, MYOZ1, HOMER2

Column: jci-133-166666-s193.xlsx-Signature_gene_lists-GO_REGULATION_OF_MEMBRANE_POTENTIAL
Caption: Supplemental table 5
Genes (424): FHL1, ACTN2, GABRG2, GABRQ, MTOR, KCNH2, CAV1, LOC102723475, GABRB3, STX1B, BAK1, EIF4A3, PIAS3, PIP5KL1, DMPK, KCNH1, ABCB5, CLDN19, DMD, TUSC2, KCNJ9, PARP1, FGF13, GRIA1, P2RX7, PRELID1, KCNK13, DCN, HCN4, CNTNAP1, GPER1, PIEZO1, CHRNB1, YWHAH, DLD, CHRNB2, WDR1, ABCD1, GABRA2, ATP1B3, P2RX6, KCNH4, GLRX, CHRNA9, NEDD4, CHRNE, DSP, GABRA5, PLN, STX1A, RACK1, GABRR2, BID, SLMAP, KCNMA1, MPP2, P2RX1, ZMPSTE24, GRIN1, SRI, GRIN2A, SRC, GABRR1, ARL6IP5, HCN1, KCNE4, KCNE3, SCN4A, SLC4A11, P2RX2, CNR1, TBC1D24, TREM2, UNC13B, PRKCZ, MTLN, CNIH2, NPPA, GRIK2, CLIC1, DVL1, MAPK8IP2, GRIK4, KCNC2, SLC24A4, INSYN1, KCNK1, KCNK2, HTR3E, ADORA2A, BAIAP2, ABAT, CDK5, CUX2, SCN5A, NRXN1, KCNE2, SCN9A, HTR3D, GHRL, MAPT, TMEM161B, SLC4A4, KCNK18, NEDD4L, BIN1, PPP2R3C, P2RX4, CLN3, GABRG1, CACNG2, PINK1, PTK2B, BCO2, CHRNA2, DRD1, VCP, SLC34A1, GABRA6, CASQ2, ATP2A2, CALM1, CHRNA3, SNCA, ABL1, RELN, KCNK9, PRDX3, ATP1A1, PPP3CA, KMT2A, MEF2C, GRIA4, GABRA3, KCNK10, SCN2B, SCN4B, DSG2, SCN1A, SLC1A7, ADORA1, CAMK2D, CLCN1, KCNH7, POPDC3, PTEN, HSH2D, CACNB4, WWP2, MECP2, TNF, INSYN2B, CHCHD10, DRD4, GABBR1, HTR3B, USP53, ADRA1A, SCN3B, RNF122, RGS4, CHRNA5, CNR2, ARRB2, GABRE, ATP1B1, ATP1A2, KCNJ2, GABRB1, KCNK5, GRIN2B, NPR2, RIMS4, GBA1, KCND2, UCP2, GABRD, KDR, NPAS4, CBLN1, UCN3, BOK, AKT1, ASIC2, POPDC1, IGSF11, ATP1A4, TAFA4, PANK2, SLC29A1, SLC8A3, SUMO1, ANK3, RANGRF, CACNB3, GRID1, KCNJ8, IFI6, CHRNB3, NTSR2, HCN3, TSPO, CTNS, TBX5, DLG4, KCNN2, RAB3GAP1, NOS1AP, NETO1, CNGB1, ATP1A3, SOD2, RGS7BP, BEST2, GRIN2D, SLC8B1, GRIA3, NLGN1, GNA11, CACNA1H, NRCAM, AKT2, SCN1B, KCND3, PRKN, FKBP1B, CACNA1G, KCNMB2, GPR88, CELF4, KCNJ3, CHRFAM7A, ANK2, MFN1, KCNA4, SLC1A6, KCNN4, GABRA1, OPRM1, KCNJ5, KCNMB3, PKP2, RNF207, HCRT, MYH14, SLC26A5, AKAP9, GRID2, BCL2L1, GRIN3B, HCN2, KCNQ3, KCNQ1, KCNH8, TACR1, PSEN1, GJA5, RIMS1, AKAP6, NUP155, DRD2, OPRD1, GCLC, FMR1, PPA2, ASIC1, TMEM25, HTR3A, PMAIP1, ADRB2, KCNA2, MLLT11, PHOX2B, MTMR2, TRDN, SLC25A36, SCN11A, GNA14, BAX, GPR35, NDUFC2, P2RX3, GRIN3A, CACNA2D1, GJD2, GABRG3, SLC8A2, CFTR, JUP, CHRNA10, PTPN3, EHD3, MUL1, CCN6, POPDC2, NLGN2, FXYD1, GCLM, SEZ6, BCL2, CHRNA6, FLNA, CHRNB4, GSK3B, TRPC5, CHRNA4, GRIN2C, KCNC1, LRRK2, SLC39A8, SLC25A33, TRPV1, ZACN, RIMS2, GRIK5, GABRR3, PRKAR1B, SPART, KCNJ11, SLC4A3, KCNA5, KCTD7, KCNK6, KCNH6, WNT7A, KIF5B, PIEZO2, CXADR, CHRM1, RIMS3, GJC1, KCNK12, SOD1, NDUFS1, GRIK1, GPD1L, SLC26A3, SNTA1, PID1, CHRND, KCNA1, KCNE1, KCNMB4, SCN10A, KCNE5, HTR3C, PYCR1, GNAQ, APP, GLRB, TCL1A, KCNH3, GABRA4, KCNK16, KCNB1, UBB, NTSR1, DSC2, GRM5, SLC8A1, SLC4A8, FGF12, DLG1, GJA1, NLGN4X, KCNK17, NPFF, CHRNA1, SMAD7, PARK7, NLGN3, KCNH5, KCNJ10, CAV3, EDN1, INSYN2A, FZD9, KCNK7, ADRB1, HEBP2, TRPM4, S1PR2, GLRA2, CRTC1, P2RX5, SHANK3, CHRNG, GLRA3, CACNA1C, KCNK4, TMEM108, RTL10, MYOC, TBX18, CACNA1D, NPS, KCNAB2, NALCN, MTNR1B, KCNK3, NTRK2, ATP1B2, BAD, CHRNA7, GNA15, SHANK1, YWHAE, GLRA1, RYR2, KCNK15, BNIP3, CTNNA3, GSK3A, KCNIP2, CACNB2, ATP5IF1, CALM3, GRIK3, SLC9A1, CD36, GABRB2, GABRP, STOX1, GRM1

Column: jci-133-166666-s193.xlsx-Signature_gene_lists-GO_DNA_REPLICATION
Caption: Supplemental table 5
Genes (279): DTL, NASP, INO80, GMNC, ACTR8, RBBP4, CDC7, POLN, DNAJC2, ESCO2, EGFR, NUCKS1, TP53, CCNA2, POLE2, RTF2, TOPBP1, DBF4B, INO80B, TREX1, CDK1, POLK, PNKP, UCN, POLA1, EME2, JADE3, ORC6, CHAF1A, NT5M, RECQL, KCTD13, CTC1, TNFAIP1, YY1, RFWD3, WDR18, SET, REV3L, BOD1L1, INO80D, THOC1, GTPBP4, CCNE1, BRPF3, MCM6, RECQL5, NFIX, MCM7, ZRANB3, RMI1, STRA8, ORC3, BAZ1A, RPA2, POLD4, FANCM, DBF4, MMS22L, POLE4, FYRD1, TTF1, MGME1, TWNK, TRAIP, MCM10, POLE, MCM8, ID3, MCM9, RFC1, ENPP7, E4F1, RRM2B, BARD1, ACTR5, RFC3, ZPR1, WRN, POLI, TICRR, FEN1, ATR, ZBTB38, PDS5A, ESCO1, POLG2, MCM3, ZNF365, CCDC88A, POLE3, CHTF8, EGF, MCMBP, TERF2, LIG1, FBXO5, POLB, EXD2, PPP2R1A, CDC34, RBBP6, TERF1, PRIM2, LIG4, GINS1, CIZ1, HCRT, RAD50, MCM5, FBH1, DONSON, PRIM1, ACTL6A, POLD1, CHTF18, RBBP7, DNA2, OOEP, UPF1, JADE2, WIZ, RTEL1, TFPT, UCHL5, CINP, CDC45, SENP2, NOC3L, DACH1, MCM4, RFC5, CENPS, RUVBL1, CARM1, NPM2, NFIB, FAM111A, GLI2, NFIA, ENDOG, RAD51, KAT7, JADE1, RRM2, ING5, CDK9, RNASEH1, POLG, INO80C, TIMELESS, PRIMPOL, CDT1, POLD2, CENPX, ORC4, ATAD5, CDC6, LRWD1, TONSL, POLL, CHEK1, MCM2, GINS4, CDK2AP1, ETAA1, POLA2, CHAF1B, PURA, ADRA2A, SIN3A, SSBP1, ORC2, TEFM, GMNN, GINS3, SLFN11, SUPT16H, GLI1, HELB, RPA4, DSCC1, KIN, RFC4, BRCA1, ACVRL1, MCIDAS, WAPL, OBI1, MCRS1, RUVBL2, INO80E, E2F7, HMGA1, SMARCA5, DDX11, DUT, ZMPSTE24, NFRKB, LIG3, BCL6, SMARCAL1, RNASEH2A, REV1, POLQ, WRNIP1, SMC3, AICDA, MAS1, EME1, GINS2, CAMSAP3, PTMS, S100A11, EREG, METTL4, RBBP8, DHX9, RRM1, DTD1, ANKRD17, PCLAF, RECQL4, ZNF830, RMI2, ORC1, NAP1L1, CDK2, MEAF6, LPIN1, REPIN1, MUS81, EHMT2, TOP1, MAP2K4, RAD17, GDF2, TSPYL2, BRCA2, POLRMT, PPP2CA, SSRP1, PCNA, POLD3, TOP1MT, FAF1, BLM, SDE2, GRWD1, RFC2, WDHD1, DNAJA3, GEN1, NFIC, SAMHD1, RPA3, ORC5, MCMDC2, SLX4, NUGGC, ATRX, RPA1, NBN, KHDC3L, STN1, CHRAC1, FAM111B, CCNE2, PARP1, USP37, E2F8, BCAR3, SETMAR, MRE11, RBMS1, TIPIN, POLH, ALYREF, ATF1

Column: jci-133-166666-s193.xlsx-Signature_gene_lists-Cell_Cycle_G0
Caption: Supplemental table 5
Genes (153): SLC31A2, TLK1, ITGB6, RABL6, BRAT1, EMILIN1, CSF1, TRIB2, LCN8, CP, EVA1C, CEMIP, LCORL, OSMR, PPP1R9A, SERPINB9, RTP4, KLHL24, PCDHA1, ARHGAP6, PDZK1IP1, DDIT4, C3, PTGFR, ITPR2, ATOSB, DCN, HADH, CCNG2, TSPAN11, GHR, ZFAND5, SPHK1, CILK1, PDGFRB, JARID2, GBP2, CPLANE1, ETFRF1, ACAD11, ITGB8, OCIAD1, APPBP2, MFSD8, TCP11L2, IFI16, ITPA, CPEB4, ERCC6, YPEL2, SFI1, HLA-E, IGFBP4, KDM6B, MXD4, ARAF, IKBIP, TDO2, TEF, ABCC3, SELENBP1, TRIM2, CHN2, CYP2F1, LRRN4CL, TMIGD1, RBM47, INSIG2, SLC7A11, FBXO27, TICAM1, PLXNA2, SCRN2, PIK3IP1, STAT5A, CCL13, TMEM53, C1S, MGP, HP, MEDAG, FRG1, FOSL2, FN1, CASP4, RIGI, ACSS2, FMO1, RIN2, OGN, PARP10, BBS9, USP32, ENO2, MMP9, H2AC25, SLC1A3, P2RX4, GMPPA, RPRD2, PLIN4, SERPINB1, FAS, H2AC18, RGS3, PAQR8, CLBA1, ADAM19, STOM, LCN2, IL33, STOML1, FLAD1, KDM5B, H2BC11, RHOJ, LYZ, TLR2, PAN3, ZFR, STAT3, H2AC19, PIK3R3, IL6, ZCCHC24, LBP, TSC22D1, TNFRSF1B, RAB27B, PPIP5K1, VCAM1, CAPN6, PDCD4, CCDC141, CPEB3, FBXO3, IGHMBP2, H3C3, SCN2A, VNN1, CTSO, FAM13C, CXCL2, H1-2, TOB1, ZFP36L1, PPP3R1, HEATR6, CREB3L2, TCF25, NFE2L2, IFNAR2, ERBIN
